Gene lists read by software from the paper's tables and supplementary files (Rummagene). Names were converted to human gene symbols, whatever the organism studied; row order is not kept.

Genes (7): MYCN DEK CDH11 MDM4 E2F3 SYK KIF14
Column: v1.xml-Table_1-Symbol

Genes (35): BRCA2 CYLD C17orf75 WT1 NAIP CDH13 ATM RPS6KB1 MTOR AHR TP73 LATS2 CDC25A CHEK1 MUC1 AKT1 PLK1 GATA5 SKP2 CADM1 SIX1 CEP170 MCL1 SIX4 ARL11 TP53 PAX6 CHFR ERBB3 TNXB SHC1 MLH3 SMYD3 BRCA1 ETS1
Column: v1.xml-Table_2-Gene_name

Genes (16): TP53 CD44 GATA5 SYK RASSF1 VHL CTNND1 ADAMTS18 GSTP1 MSH6 MCM5 SOX2 MGMT SRY TFF1 PAX5
Column: v1.xml-Table_4-Symbol

Paper: PMC3896868
